Paper: PMC8295298
Source: Rummagene, which extracts columns of genes from supplementary tables. Genes are given as human symbols even where the study used another organism, and not in the table's order.

Column: 41598_2021_94252_MOESM5_ESM.txt--Unnamed_0
Caption: Vardiela Meiner from the Center for Clinical Genetics in Hadassah Medical Center (Supplementary Table **S4**)  Supplementary Table S4
Genes (36): NHP2 DKC1 CTC1 CTRC TINF2 CFTR PRSS1 BUB1B ENG MRE11 RINT1 OCA2 RPL35 MDM2 RPL5 EZH2 CEP57 SLX4 RPS24 NOP10 RPL26 RPL11 XRCC2 MC1R MLH3 RPS10 EGLN1 PTCH2 RPS19 RPS7 KIF1B ERCC4 RPS26 SPRED1 SPINK1 RPS20

Column: 41598_2021_Article_94252.nxml--Gene
Caption: To further examine the recessive associations, we list the **3**  Recessive cancer predisposition genesPADI1AKIRIN1MUTYHFCGR1AOR6K6DPTTNFSF18XPCLYZL4SEMA3FPOLR2HRCHY1PCDH10SLC45A2PTPN12LMTK2SLC12A9STN1BIRC3JDP2UBE3ASLC12A6STX8ATPAF2AVPSLC2A4RGCCT8SGSM3RBMX2ZNF449
Genes (14): AVP CTLA4 CCDC170 MITF MTAP STN1 POU5F1B IRF3 SLC45A2 MUTYH KLK3 UBE3A HOXB13 CHEK2

Column: 41598_2021_Article_94252.nxml--Gene_symbol
Genes (30): RCHY1 CCT8 OR6K6 LMTK2 DPT FCGR1A PCDH10 SLC12A9 PADI1 TNFSF18 ZNF449 STN1 POLR2H SEMA3F RBMX2 PTPN12 SLC45A2 AVP XPC STX8 UBE3A BIRC3 SLC12A6 ATPAF2 JDP2 AKIRIN1 SLC2A4RG SGSM3 LYZL4 MUTYH
